Paper: PMC7609776
Gene lists read by software from the paper's tables and supplementary files (Rummagene). Names were converted to human gene symbols, whatever the organism studied; row order is not kept.

Column: fpubh-08-557587.nxml--Gene_Symbol
Caption: GSK3B (59), and multiple deregulated genes involved in the calcium signaling (60) (Figure 4, **Table 4**)  LMM results for AD relevant genes identified in males associated to Cd exposureERN1APOECOX7A1CALML4MAPK1GAPDHGSK3BCAPN1SDHAATF6TNFRSF1AGNAQFADDCASP8MME
Genes (15): APOE, ATF6, CALML4, CAPN1, CASP8, COX7A1, ERN1, FADD, GAPDH, GNAQ, GSK3B, MAPK1, MME, SDHA, TNFRSF1A
